Gene lists read by software from the paper's tables and supplementary files (Rummagene). Names were converted to human gene symbols, whatever the organism studied; row order is not kept.

Genes (5): ABCC3 ABCG2 SLC15A1 SLCO2B1 SLCO4A1
Column: mmc1.docx-13-Unnamed_0

Paper: PMC12670097
